Paper: PMC5343788
Gene lists read by software from the paper's tables and supplementary files (Rummagene). Names were converted to human gene symbols, whatever the organism studied; row order is not kept.

Column: ijms-18-00252.nxml--Group
Genes (6): BHMT, CHDH, CHKA, FMO3, PEMT, SLC44A1
